Paper: PMC12141227
Source: Rummagene, which extracts columns of genes from supplementary tables. Genes are given as human symbols even where the study used another organism, and not in the table's order.

Column: Table1.docx-0-Proteins_deregulated_in_Pancreatic_Ductal_Adenocarcinoma_and_Diabetes_Mellitus_1
Genes (66): ABCA1, ADCY1, ADIPOQ, ADM, AKT1, ANGPTL8, APOA4, ARG1, CCL3, CCL4, CCL5, CD8A, CEACAM5, CEACAM6, CES2, CLEC3B, CLU, CRP, CXCL8, DPP4, FAP, GCG, GHRL, GIP, GJB2, GSN, HPSE, IAPP, IFNG, IGF1, IGF2, IL1RN, IL4, IL6, IL7, IL9, INS, IQGAP1, KIF22, KIT, LEP, LGALS3, LTF, MAPK11, MMP9, PCSK1, PDGFB, PGK1, PPARG, PPY, PYGL, RAPGEF3, RAPGEF4, REG1A, S100A8, SERPINA3, SERPINE1, SERPINF1, SREBF1, TAGLN2, TGFBR1, THBS1, TNFRSF11B, TNFSF13, VNN1, VWF
